Paper: PMC9948474
Source: Rummagene, which extracts columns of genes from supplementary tables. Genes are given as human symbols even where the study used another organism, and not in the table's order.

Column: 12957_2023_2940_MOESM5_ESM.csv--Unnamed_0
Caption: II One Step qRT-PCR SYBR ® Green Kit (Takara, Japan). qRT-PCR was performed (Table S**2**)  Additional file 5: Table S2. The sequence of primers in this study
Genes (268): NXF3, ZNF888, JAK3, ELOVL7, ONECUT3, S100A2, ALG3, GRID2, TPBGL, CFB, TMEM200A, ADAMTS6, MT1X, CAPN8, SLC2A12, GJB7, IL24, PSAT1, PHGR1, NAA25, TFEC, NOP56, NOL6, PROZ, DBF4B, TDO2, GUCY1A2, TAS2R4, ZNF600, HS3ST4, ZNF217, REG4, SLC16A8, NPY2R, C4A, IL18BP, CLMN, OAS2, CSPP1, CCDC160, F2RL1, TREML1, GPX2, PI15, TAS2R20, DKK1, COLGALT1, SPDYE2, PLXNA3, RUFY4, ARL9, CTNNA2, HS3ST6, KRT19, FOXA1, ALDOB, ARHGAP4, SLC6A15, LYPD8, POLR1B, SSTR5, SPACA4, FAAH2, CNGB3, WWC1, HSP90AA1, P4HA1, UCN, SH3KBP1, COL9A1, APOC2, ARPC1B, IL2RA, SLC1A3, C4B, SPDYE2B, FABP2, ALOXE3, CNTNAP2, ZNF114, GRIA2, BOLL, FBXO5, CLEC3A, SLC28A2, LRRC8B, KCNK9, HOXD13, BTBD19, KNOP1, CCDC18, LHFPL5, PIWIL4, CCDC73, RCN1, ZNF121, PTH2R, TENT5B, GPRIN3, ATR, NPIPB4, XKR9, CMTM7, STAMBPL1, NKAIN4, GABRP, MUC21, PABIR2, TET3, ELOVL2, GDPD4, CBX3, TKTL1, C7orf57, EREG, NPIPB11, PCDHGA1, CALCR, CPLX2, PTPRH, FMO1, ICOS, BATF, BICD1, EDN3, FJX1, KLHDC7B, P3H1, ONECUT1, PVR, SH2D4B, EOMES, GOLGA8A, CCT6A, LHB, TMEM44, SPINK1, NOP58, BCAT1, SNRPD1, CPO, HPSE, SEL1L3, L1TD1, HS3ST2, SLC9C1, ACYP1, TCF23, CD72, CD24, KRT2, KCNS1, SLC35F2, HELZ2, ARAP3, ZDHHC22, PCP4, RAB42, TNFSF18, SMCO2, NKRF, ABRACL, MAGEA9, SYNDIG1, EPHX4, RGN, JRKL, CD177, TNIP3, INSYN2B, SIGLEC7, NHS, AGR2, C12orf56, SLC7A14, PHF14, TIGIT, SULF2, GSTM1, MT3, OSMR, TMSB15A, ZNF124, SIGLEC14, CRISPLD1, FCGR2A, PATL2, SLC7A11, FMNL2, LRTM3, ASAH2, CHRM1, CKAP5, PLEKHN1, CPA1, GSG1L, TLR2, KCNMB3, ITGB6, ANKRD63, RANBP17, G6PC1, DNAJC2, IFI44L, TREH, ZNF468, COCH, IRF8, CARD11, PAIP2B, KBTBD12, HELB, PRRX1, LRRC39, STC1, HEYL, SPDYA, RNASE2, H2BC18, SIRPB1, CEP152, SLC20A1, RBM20, PLA1A, SPATA13, IRX3, LHFPL3, ISG15, KDELR3, TGIF2, RGPD2, DLL4, NR5A2, CRNN, NOXRED1, CDRT15, CXCL13, TRIM54, LRFN2, C3orf52, FGD6, ZNF280C, FZD2, SPATA32, UNC93B1, CTPS1, LRRC69, HECW2, LRRC9, CPT1B, MSC, RAI14, ZNF267, ATP13A3, TMPRSS13, TM4SF5, ARHGEF26, DAW1, TNFRSF4, DTX3L, UTP20, ESF1, ENKUR, ANXA8, TYMP, VGLL1, CCN6, SLC28A1
